Paper: PMC4424562
Source: Rummagene, which extracts columns of genes from supplementary tables. Genes are given as human symbols even where the study used another organism, and not in the table's order.

Column: 13148_2015_86_MOESM2_ESM.xlsx-Supplementary_Table_S1-Transcription_Regulator
Genes (48): AHR, ARNT, BCL6, CDKN2A, E2F1, E2F2, E2F3, EGR2, EHF, EZH2, FBXW7, FLI1, FOXM1, FOXO3, GATA2, GATA4, HEY2, HOXA9, HTT, KDM5B, MITF, MRTFA, MXI1, MYBL2, MYC, MYCN, MYOCD, NANOG, NCOA3, NFKB1, NR1H2, NR1H3, NR5A2, PAX6, PAX7, PCGF2, RB1, RELA, SMAD7, SMARCB1, SPDEF, SRF, TBX2, TCF3, TFDP1, TLX1, TOB1, TP63

Column: 13148_2015_86_MOESM2_ESM.xlsx-Supplementary_Table_S2-Target_gene
Genes (193): ABCG2, AIG1, AKR1B1, ANO4, ANTXR2, ARG2, ARHGAP11A, ARHGEF2, ARHGEF3, ATAD2, AVPI1, BARD1, BCAR3, BIRC5, BNC1, BTG3, BUB1, C1orf74, C5, CAPRIN2, CCDC150, CCNE1, CCP110, CD1D, CDC25C, CDKN1A, CDKN3, CENPO, CHAC2, CIT, CLSPN, CLTCL1, COPS8, CPNE8, CREG1, CSMD3, CTNNBIP1, CYP27B1, CYP27C1, DBX2, DCBLD2, DDIAS, DDX21, DEK, DEPDC1B, DNMT1, DSCC1, DSE, DSN1, E2F7, ECT2, EGFR, ELAVL2, ELK3, EME1, EML5, EPGN, EREG, ERMP1, ESCO2, ESPL1, EZH2, FAM111B, FAM135A, FANCA, FANCI, FAS, FBN2, FIGNL1, FJX1, FLI1, FMNL2, G3BP1, GEMIN4, GPD2, GSDMA, GTSE1, H2AC12, HAS2, HBEGF, HELLS, HEPHL1, HMGA2, HTR7, IL20RB, IL33, IRAK2, IRS1, ITGA6, ITPK1, JPH1, KCNJ15, KIF23, KLF5, KNL1, LAMC2, LRRK2, MAB21L3, MAP4K4, MARS2, MASTL, MCM7, MDM2, MEIS2, MFHAS1, MRPS30, MSH2, MTSS1, MYC, MYO1B, MYPN, NAV3, NCAPD3, NETO1, NFKBIA, NIFK, NIP7, NRP1, NRP2, NSD2, OXCT1, PA2G4, PAK6, PBK, PEX5L, PID1, PKMYT1, PMAIP1, POLQ, PPP4R1, PRC1, PRKCH, PRKCQ, PRKDC, PRMT5, PRNP, PTGER4, PTGS1, PTHLH, PTPRZ1, RACGAP1, RAD18, RAET1E, RFC3, RFC5, RGS20, RIN2, RPA2, RRM2B, RRS1, S1PR1, SATB2, SEMA3A, SEMA4B, SH2D4A, SLC30A1, SLC31A2, SLC35F2, SLF1, SMC4, SMOC1, SNAI2, SNX5, SORL1, SPIN4, SPOCK1, SRPX, STAMBPL1, STMN1, SUV39H1, SYK, SYNE3, TBX18, TFAP2A, TFDP1, TGFA, TGFBR2, TJP2, TM7SF3, TMCC3, TMEM154, TMOD3, TNFAIP8, TRERF1, TRHDE, TRPA1, TSEN2, TTC4, WDFY2, WDR43, WDR74, ZNF114, ZNF367

Column: 13148_2015_86_MOESM2_ESM.xlsx-Supplementary_Table_S3-Gene
Genes (6): CDKN1A, ETS2, EZH2, FLI1, KLF4, KLF5

Column: 13148_2015_86_MOESM2_ESM.xlsx-Supplementary_Table_S5-gene_symbol
Genes (32): AQP1, BCL11B, BRD4, C10orf53, C2orf81, CAMKK2, CIC, CLXN, COX7A1, ECRG4, ENTPD2, EOMES, EPHB3, FOXA1, HOXC12, ITPRIPL1, LGI4, LTC4S, LZTS1, ME3, NFIX, PROB1, PRR15, RCCD1, RTN4R, SMAD3, SOX10, SP8, TBX15, TMEM174, TRIM62, ZIC2

Column: 13148_2015_86_MOESM2_ESM.xlsx-Supplementary_Table_S6-locus
Genes (5): CIRBP, COX7A1, EPHB3, LZTS1, TRIM62

Column: 13148_2015_86_MOESM2_ESM.xlsx-Supplementary_Table_S7-gene_symbol
Genes (8): CHPF2, COX7A1, ECRG4, EOMES, ME3, PROB1, SYNPO2L, ZIC2

Column: 13148_2015_86_MOESM2_ESM.xlsx-Supplementaty_Table_S8-Gene
Genes (5): CLDN11, ECRG4, FOXA1, RASD1, SOX10
